Source: Rummagene, which extracts columns of genes from supplementary tables. Genes are given as human symbols even where the study used another organism, and not in the table's order.

Genes (32): ADAR ADARB1 ADARB2 ALKBH1 ALKBH3 CLP1 CPSF6 DKC1 FBL FTO METTL1 NAT10 NSUN2 NUDT21 PABPN1 PCF11 PCIF1 PUS1 PUS7 TET2 THUMPD1 TRMT6 TRMT61A TRMT61B TRUB1 TRUB2 UPP1 YBX1 YTHDC1 YTHDF1 YTHDF2 YTHDF3
Column: DataSheet_2.xlsx-Table_S1-Table_S1_Summary_of_non-m6A_RNA_modification_regulators
Caption: These non-m6A RNA modification regulators included 10 RNA modification types, which are listed in **Table S1**  Click here for additional data file

Genes (148): ACP5 ADAMTS6 ADSS1 AFP AIF1 AIFM3 AKR1C3 ANXA1 APOC2 ARHGEF12 ASAH2 ASH1L ASPDH ASXL2 ATF7IP ATP1A3 BBX BOK BRWD3 C15orf62 C3 CA11 CACNG2 CALML6 CAPN3 CBLN1 CCN1 CD72 CDH20 CDK14 CENPF CFD CFI CHI3L1 CLCF1 CMTM7 CNTNAP2 COMMD6 CPLX2 DAAM2 DENND2D DENND5B DUSP23 DYNC1LI2 EBF2 EFR3B ELFN2 ERCC4 FAAH FABP4 FABP6 FAH FAM163B FCGR1A FTO GALNT13 GALNT8 GJC2 GMFG GP1BA GPSM3 GRM1 GSDMD GTSF1 H2AJ HAPLN2 HBQ1 HIGD1B IGFBP2 KCNH8 KCNJ9 KDELR3 LAT LDB3 LKAAEAR1 LMTK2 LY86 MAG MAN1A2 MCF2L2 MIB1 MT1F MT1G MYO9A NALCN NCF4 NCOA2 NDUFA3 NECAB2 NEU3 NOS1 NR2C2 NSD2 OCEL1 PANK3 PDE2A PEX5L PGBD4 PHC3 PLAAT4 PLAU PLEKHM3 PPP1R1B PPP2R2C PRSS36 PTGDS PTPN6 PVALB PYCARD REPS2 RIMBP2 RSF1 SERPINE1 SERPINI1 SFTPC SFTPD SHISAL2A SLC12A6 SLC1A2 SMAD5 SMOC1 SNAI2 SNCG SNORC SSTR2 STXBP2 SYT15 TAOK1 TBC1D10C TCF12 TMEM151B TNFRSF12A TNFRSF4 TNFRSF6B TREM2 TRPV2 TUBA8 VSTM1 ZBTB10 ZNF148 ZNF208 ZNF221 ZNF292 ZNF519 ZNF683 ZNF770 ZNF827 ZSCAN29
Column: DataSheet_2.xlsx-Table_S3-Table_S3_Prognostic_analysis_of_150_DEGs_using_a_univariate_Cox_regression_model
Caption: These non-m6A RNA modification regulators included 10 RNA modification types, which are listed in **Table S1**  Click here for additional data file

Genes (290): ADAM11 ADAM8 ADAMTS1 ADCY5 ADGRA1 ADGRE2 AFP AK5 AKR1C2 AKR1C3 ALDOC ANGPTL4 ANPEP ASCL1 ASPDH ATP1A3 ATP6V1G2 ATP8A1 B3GAT2 BCAS1 BCAT1 BEX1 BEX2 BIRC3 BRSK2 C1orf115 CACNA1A CALY CAMKV CARMIL3 CAV1 CBLN1 CCL2 CD163 CD44 CD93 CDH18 CDH20 CELF5 CHGB CHI3L1 CHST2 CLCA4 CLCF1 CMTM5 CNN2 CNTFR CNTN1 CNTNAP2 COL12A1 COL1A1 COL1A2 COL4A2 COL5A2 COL6A2 CPLX1 CPLX2 CRTAC1 CSDC2 CTHRC1 CXCR5 DAAM2 DAPL1 DISP3 DLL1 DNAJC12 DPYD DUSP26 DUSP5 DUSP6 DYNC1I1 EBF2 EFHD1 ELFN2 EMP1 ENHO ENPP4 EPHA2 EXTL1 EYA1 FAIM2 FAM114A1 FAM133A FAM13C FAM153A FAM163B FBLIM1 FBLL1 FBXL16 FCGBP FEZF2 FGF12 FKBP9 FN1 FOSL2 FRMPD2 FZD5 FZD7 GALNT13 GBP1 GBP5 GDAP1L1 GNAL GNAO1 GNG4 GPR17 GPR27 GPR61 GRB10 GRIN2C HES6 HK2 HRH1 ICAM1 IGFBP5 IGFN1 IL17D IL1R1 IL1RAP INHBA ITGA1 ITGA5 JPH3 JPH4 KCNE3 KCNE4 KCNH8 KCNIP2 KCNIP3 KCNJ10 KCNJ9 KDELR3 KHNYN KIF1A KIF5A KLRC2 LAMC1 LATS2 LDB3 LDHA LINGO1 LMO3 LMTK1 LOXL2 LRRC26 LTBP2 LZTS1 MACROH2A2 MAPK8IP2 MAST1 MBP MCF2 MMP14 MSN MSR1 MUC1 MYH15 MYOF NAMPT NDN NDRG2 NECAB2 NEGR1 NFKBIZ NIBAN1 NKAIN1 NKAIN3 NKAIN4 NRG3 OLFML2A OMG OSMR P2RX5 PAIP2B PCBP3 PCDH15 PDZD4 PDZD7 PHACTR3 PHYHIP PHYHIPL PLAU PLEKHH1 PLPPR1 PLPPR3 PNMA8B PON3 PPP1R1B PPP1R3B PPP2R2C PRDM8 PRKCZ PRSS23 PSD PSD2 PTGES PTPN22 PVALB RAB11FIP4 RAB33A RAB3A RAB3C RAI2 RASGRF1 RASL10A RBMS1 RCAN1 RDH10 REPS2 RERGL RGS9 RHBDL3 RIPPLY2 RND1 RTN1 RTN4R RUNDC3A SCN2B SCN3B SDC1 SEC24D SERP2 SERPINE1 SERPINH1 SFTPC SLC12A5 SLC16A3 SLC1A6 SLC6A17 SLC7A14 SLITRK1 SMOC1 SMPD3 SNAI2 SNAP25 SNCG SNX22 SOHLH1 SOX8 SP6 SPRY1 SPTB SPTBN2 SPX SRRM3 STMN4 STOX1 SULT4A1 SYN1 SYT5 TAFA2 TAFA5 TAGLN3 TCAF2 TCEAL2 TCIM TENT5A TES TGFBI THBD TLCD3B TMCC2 TMEFF2 TMEM145 TMEM151A TMEM179 TMEM278 TMEM35A TMEM71 TNC TNFAIP3 TNFRSF10D TNFRSF12A TPPP TRPV6 TSPAN7 TTC9B TUBA1C UGT8 VAT1L VEGFA VSTM2B VSTM2L VWA5B2 WWTR1 YPEL4 ZBTB42 ZC3H12A ZDHHC19 ZNF488
Column: DataSheet_2.xlsx-Table_S5-Table_S5_Prognostic_analysis_of_295_m6A_DEGs_using_a_univariate_Cox_regression_model
Caption: These non-m6A RNA modification regulators included 10 RNA modification types, which are listed in **Table S1**  Click here for additional data file

Paper: PMC8825368
